Paper: PMC9792463
Source: Rummagene, which extracts columns of genes from supplementary tables. Genes are given as human symbols even where the study used another organism, and not in the table's order.

Column: 41598_2022_26795_MOESM9_ESM.xlsx-Table_S1-Table_S1_Bile_acid-related_genes
Caption: MIR6886. Therefore, 198 BAGs were collected for further analysis and are displayed in Table **S1**  Supplementary Tables
Genes (196): AKR1C3, MAPK3, BMP6, SCP2, IDI1, FADS2, APOA1, PEX13, AQP9, GNPAT, CASR, LEP, TTR, SLCO1C1, TNF, GBA2, ALDH8A1, FGFR4, SOD1, OSBPL9, OSBP, SLC23A2, ABCA2, SLCO2B1, LDLR, ABCC3, OSBPL3, HSD17B11, DGAT2, NR3C2, STARD5, CYP46A1, ABCA8, EFHC1, SIRT1, ABCG8, LONP2, KCNMB1, UGT2A1, SERPINA6, RBP1, PECR, RETSAT, PANK2, NAPEPLD, PHYH, PEX11A, OSBPL6, SLC51B, MAPK1, NR1H4, FGF19, KIT, HSD17B10, ABCC2, SOAT2, CAT, SLC10A5, FABP1, ABCD2, NPC1, CROT, ABCD3, HAMP, PTGIS, PEX26, SLC10A2, ATXN1, ABCA1, ABCG4, NR5A2, MALRD1, SLC27A2, ACAA1, CEACAM1, PNPLA8, GCLM, ACOX2, BCAR3, ABCC4, CIDEB, SLC29A1, CYP8B1, GC, DHCR24, KLF1, SULT2B1, LIPE, OPTN, NR1I2, OSBPL2, ACSL1, PAOX, SLC35B2, HAO1, ABCA6, HSD17B6, CYP27A1, PEX19, SULT1B1, NCOA1, AKR1C1, AMACR, ABCA4, ABCB11, ATP8B1, ALDH1A1, SLC23A1, CES1, PRDX5, PROX1, SLC51A, ABCD1, LCK, CYP39A1, TFCP2L1, IDH1, SLC10A6, UGT1A3, SLCO1B3, SLC10A1, UGT2A2, PEX6, DIO1, SLC10A4, DIO2, HSD17B4, SLC67A1, SLC10A3, RXRA, AR, ACSL5, PEX7, RXRG, OSBPL1A, SLC10A7, ABCA5, CYP7A1, SLCO1A2, FDXR, CYP3A4, STARD4, HSD3B7, STAR, ISOC1, FADS1, BBOX1, PFKM, HSD3B1, AGXT, OSBPL7, EPHX2, SLC27A5, HACL1, NEDD4, FXR1, IDH2, NCOA2, PLA2G1B, SLCO1B1, PEX11G, PEX16, PRKAA1, ABCC11, ALDH9A1, PYGL, NR0B2, BAAT, PEX12, CYP7B1, MLYCD, NHERF1, CH25H, AKR1C2, NR1D1, AKR1C4, ABCB4, PXMP2, SULT2A1, NUDT12, ACOT8, PIPOX, VDR, ABCA9, ARV1, FABP6, GNMT, NR1I3, ABCA3, ALB, ABCG5, GSTK1, GPBAR1, AKR1D1, PEX1, ABCB1

Column: 41598_2022_26795_MOESM9_ESM.xlsx-Table_S2-Table_S2_PCR_primer_sequences
Caption: MIR6886. Therefore, 198 BAGs were collected for further analysis and are displayed in Table **S1**  Supplementary Tables
Genes (5): NPC1, MAPK3, GAPDH, FABP6, AKR1D1

Column: 41598_2022_26795_MOESM9_ESM.xlsx-Table_S3-Table_S3_Differentially_expressed_bile_acid-related_genes
Caption: MIR6886. Therefore, 198 BAGs were collected for further analysis and are displayed in Table **S1**  Supplementary Tables
Genes (44): KLF1, ARV1, CYP39A1, SLC27A5, ATP8B1, ABCA2, ALB, FADS2, ABCA3, SLC10A3, PEX6, MAPK3, FABP6, OSBPL7, ABCA4, GNPAT, ABCD1, KCNMB1, SLCO1C1, LIPE, ABCC4, SLC35B2, AKR1D1, VDR, BBOX1, OSBPL3, GBA2, FGFR4, SLCO1B3, PLA2G1B, FADS1, NPC1, EFHC1, AKR1C2, SLC29A1, DIO2, AKR1C1, CYP3A4, ALDH8A1, SLC10A4, AKR1C3, ACSL1, HAMP, PFKM

Column: 41598_2022_26795_MOESM9_ESM.xlsx-Table_S4-Table_S4_Prognostic_bile_acid-related_genes
Caption: MIR6886. Therefore, 198 BAGs were collected for further analysis and are displayed in Table **S1**  Supplementary Tables
Genes (61): OPTN, FXR1, SLC10A1, BMP6, GNMT, BCAR3, ACOT8, APOA1, HAO1, CYP27A1, SLC35B2, PIPOX, STARD5, SERPINA6, ABCA8, BAAT, SLC27A5, SLC51B, ALB, ABCA6, EPHX2, ALDH8A1, MALRD1, PEX13, CYP8B1, AKR1C3, NHERF1, AGXT, SULT2A1, ABCA3, TTR, PEX26, EFHC1, GC, FABP6, SLC10A3, NPC1, IDH1, SLC10A4, ABCD1, ABCG5, MAPK3, SLCO1B1, AR, PEX11G, CYP3A4, CYP7A1, PANK2, AKR1D1, NR1I2, CAT, GCLM, PRKAA1, OSBPL3, DGAT2, PECR, MAPK1, ABCA9, HSD17B6, AQP9, ABCA4

Column: 41598_2022_26795_MOESM9_ESM.xlsx-Table_S6-Table_S6_Differentially_expressed_genes_based_on_risk_grouping
Caption: MIR6886. Therefore, 198 BAGs were collected for further analysis and are displayed in Table **S1**  Supplementary Tables
Genes (210): PEG10, CYP4F2, CCNB1, UBE2T, CCNB2, HMGCS2, HGFAC, PHLDA2, APOH, CD24, SAA2, ABCB4, LCAT, EPS8L3, TTC36, CPB2, C4BPA, TCEAL9, ASPDH, SDS, ITIH3, ZWINT, KLKB1, APOA1, CFHR4, HPX, RBP4, ACSM5, TAT, CYP8B1, CYP2E1, ACSM2A, KPNA2, AGXT, MAT1A, GNMT, FGA, HJV, PLA2G2A, CDCA8, KIF20A, RIDA, SULT2A1, AZGP1, G6PD, PIPOX, AQP9, ANLN, PTTG1, CDO1, RTP3, ADH1A, UBE2C, GLYATL1, SOX4, PLK1, C4BPB, LDHD, UGT2B7, SLC1A5, LMNB1, TNFRSF21, HPR, GCGR, ALDH1L1, FGB, FTCD, FGG, AP1M2, PCK2, CYP4A22, MASP2, CYP4A11, GSTA1, KIF4A, UGT2B15, SLC13A5, S100P, AKR7A3, SLC51A, SEC14L2, SAA4, HMGA1, KIF2C, SLC10A1, ANXA10, ORM1, SERPINA11, KIFC1, APOC1, HSD17B6, EPCAM, AMBP, S100A14, KRT19, NCK2, DPYS, AFM, SPINT1, BHMT, ETNPPL, CLDN4, CYP2B6, PLG, GAL3ST1, CFHR1, TPX2, PRC1, PKM, HRG, SERPINF2, MCM2, C6, FETUB, AHSG, CA9, SLC25A47, CFHR3, CDC20, APOA2, HKDC1, SERPINA7, APOC3, SERPINC1, SLC38A1, ALDOB, C8B, ORM2, GLYAT, SLC27A2, AKR1D1, UGT2B10, CYP2A6, CCL16, CFHR5, CYP3A4, F12, VIL1, APOA5, C12orf75, APOF, PRAP1, AFP, CENPW, HSD11B1, ADH1B, CES2, ADH4, ANG, HPD, OGDHL, ACSM2B, NRSN2, TTR, PON1, TUBA1B, FNDC5, RDH16, PCK1, DCXR, AOX1, S100A11, C9, ITIH1, CDK1, SPP2, CCL20, NUSAP1, GPT, SAA1, SLC27A5, CTH, LAPTM4B, TRNP1, G6PC1, LECT2, ADH1C, OTC, CYP2D6, ECT2, MT1X, MYBL2, FBP1, KNG1, CYP2C8, A1BG, MFSD2A, SPP1, SAA2-SAA4, RBP5, GYS2, BIRC5, SLC22A1, CYP2C9, DDR1, FOXM1, HAO1, MBL2, HAO2, MKI67, RGN, SFN, F9, DSG2, C8A, HP, RRM2, SLC22A7, CPS1, TOP2A
